Gene lists read by software from the paper's tables and supplementary files (Rummagene). Names were converted to human gene symbols, whatever the organism studied; row order is not kept.

Genes (44): DUS3L, APOE, DPP3, DDX6, BASP1, ATXN10, FKBP4, CPNE6, GSTM5, GSK3B, MAP1A, PPM1E, NFASC, ETFB, ABCD2, NRCAM, CNTN1, MAP4, CBR1, NCDN, SFPQ, LETM1, TIMM44, BDH1, CADM2, UBA5, GRIK4, SYN3, UQCRC1, SRR, UQCRC2, NRBP2, IPO5, ATCAY, CALR, GSTP1, FAS, APLP1, NME2, BLVRB, GSTM1, SV2A, ACTN1, GLRX3
Column: pone.0140823.s006.xlsx-CIR_changed-PANTHER_Gene_Symbol
Caption: of regulation by the three different treatments (The detail protein list was shown in **S3 Table**)  Functional Categorization of Total Identified Proteins and the Proteins Only Regulated by CIR, CIR+BHD and CIR+TPA, Respectively.(XLSX)  Click here for additional data file

Paper: PMC4619651
